Paper: PMC12621679
Gene lists read by software from the paper's tables and supplementary files (Rummagene). Names were converted to human gene symbols, whatever the organism studied; row order is not kept.

Column: media-7.xlsx-Palmitate-ensembl_gene_id
Genes (209): ADCY5, ADORA2A, AKT2, APC2, APH1A, ARAF, ATG2A, ATG2B, ATP2A2, ATP5F1A, ATP5F1B, ATP5F1C, ATP5F1E, ATP5MC1, ATP5MC2, ATP5MC3, ATP5PB, ATP5PD, ATP5PF, ATP5PO, AXIN1, BACE1, BAD, BID, CALM1, CALM2, CASP3, CASP7, CDK5, COX4I1, COX5B, COX6A1, COX6B1, COX6C, COX7A2, COX7A2L, COX7B, COX7C, COX8A, COXFA4, CSF1, CSNK1E, CSNK2A2, CSNK2B, CYC1, CYCS, DDIT3, DKK1, DUSP1, DVL2, DVL3, EIF2AK2, EIF2S1, ERN1, FADD, FAS, FZD6, GAPDH, GNAI1, GNAI2, GNAI3, GNAS, GRIN2C, GRIN2D, HSD17B10, HTRA2, IL1B, IRS1, IRS2, ITPR3, KIF5C, KLC1, KLC2, LRP1, LRP5, MAOA, MAP2K1, MAP2K7, MAPK10, MAPK3, MAPT, MCU, MFN2, MME, MTOR, NAE1, NCSTN, NDUFA1, NDUFA10, NDUFA11, NDUFA12, NDUFA13, NDUFA2, NDUFA5, NDUFA7, NDUFA8, NDUFA9, NDUFAB1, NDUFB1, NDUFB10, NDUFB11, NDUFB2, NDUFB3, NDUFB4, NDUFB5, NDUFB6, NDUFB7, NDUFB8, NDUFB9, NDUFC1, NDUFC2, NDUFS1, NDUFS2, NDUFS3, NDUFS4, NDUFS5, NDUFS8, NDUFV2, NFE2L2, NFKB1, NOS2, NRAS, NRBF2, PARK7, PIK3C3, PIK3R1, PIK3R2, PINK1, PLCB2, PLCB3, PLCG1, PPP3R1, PRKACA, PSEN1, PSENEN, PSMA1, PSMA2, PSMA3, PSMA4, PSMA5, PSMA6, PSMA7, PSMB1, PSMB2, PSMB3, PSMB4, PSMB5, PSMB6, PSMB7, PSMC1, PSMC3, PSMC5, PSMC6, PSMD1, PSMD13, PSMD14, PSMD3, PSMD4, PSMD6, PSMD7, PSMD8, RB1CC1, RELA, RPS27A, RTN4, RYR3, SDHB, SDHC, SDHD, SEM1, SEPTIN5, SLC25A5, SLC25A6, SLC39A1, SLC39A13, SLC39A14, SLC39A6, SOD1, TP53, TPTEP2-CSNK1E, TUBA1A, TUBA1B, TUBA4A, TUBB, TUBB3, TXN, TXN2, UBA52, UBA7, UBB, UBC, UBE2G2, UBE2J1, UBE2L3, UBE2L6, ULK1, UQCR10, UQCR11, UQCRB, UQCRC1, UQCRC2, UQCRFS1, UQCRH, UQCRQ, VDAC1, VDAC2, VDAC3, WNT3, XBP1

Column: media-7.xlsx-Palmitate-external_gene_name
Genes (219): ADCY5, ADORA2A, AKT2, APC2, APH1A, ARAF, ATG2A, ATG2B, ATP2A2, ATP5F1A, ATP5F1B, ATP5F1C, ATP5F1E, ATP5MC1, ATP5MC2, ATP5MC3, ATP5PB, ATP5PD, ATP5PF, ATP5PO, AXIN1, BACE1, BAD, BID, CALM1, CALM2, CASP3, CASP7, CDK5, COX4I1, COX5B, COX6A1, COX6B1, COX6C, COX7A2, COX7A2L, COX7B, COX7C, COX8A, COXFA4, CSF1, CSNK1E, CSNK2A2, CSNK2B, CYC1, CYCS, DDIT3, DKK1, DUSP1, DVL2, DVL3, EIF2AK2, EIF2S1, ERN1, FADD, FAS, FZD6, GAPDH, GNAI1, GNAI2, GNAI3, GNAS, GRIN2C, GRIN2D, HSD17B10, HTRA2, IL1B, IRS1, IRS2, ITPR3, KIF5C, KLC1, KLC2, LRP1, LRP5, MAOA, MAP2K1, MAP2K7, MAPK10, MAPK3, MAPT, MCU, MFN2, MME, MT-CO2, MT-CO3, MT-ND1, MT-ND3, MT-ND4, MT-ND4L, MT-ND5, MT-ND6, MTOR, NAE1, NCSTN, NDUFA1, NDUFA10, NDUFA11, NDUFA12, NDUFA13, NDUFA2, NDUFA3, NDUFA5, NDUFA6, NDUFA7, NDUFA8, NDUFA9, NDUFAB1, NDUFB1, NDUFB10, NDUFB11, NDUFB2, NDUFB3, NDUFB4, NDUFB5, NDUFB6, NDUFB7, NDUFB8, NDUFB9, NDUFC1, NDUFC2, NDUFS1, NDUFS2, NDUFS3, NDUFS4, NDUFS5, NDUFS8, NDUFV2, NFE2L2, NFKB1, NOS2, NRAS, NRBF2, PARK7, PIK3C3, PIK3R1, PIK3R2, PINK1, PLCB2, PLCB3, PLCG1, PPP3R1, PRKACA, PSEN1, PSENEN, PSMA1, PSMA2, PSMA3, PSMA4, PSMA5, PSMA6, PSMA7, PSMB1, PSMB2, PSMB3, PSMB4, PSMB5, PSMB6, PSMB7, PSMC1, PSMC3, PSMC5, PSMC6, PSMD1, PSMD13, PSMD14, PSMD3, PSMD4, PSMD6, PSMD7, PSMD8, RB1CC1, RELA, RPS27A, RTN4, RYR3, SDHB, SDHC, SDHD, SEM1, SEPTIN5, SLC25A5, SLC25A6, SLC39A1, SLC39A13, SLC39A14, SLC39A6, SOD1, TP53, TPTEP2-CSNK1E, TUBA1A, TUBA1B, TUBA4A, TUBB, TUBB3, TXN, TXN2, UBA52, UBA7, UBB, UBC, UBE2G2, UBE2J1, UBE2L3, UBE2L6, ULK1, UQCR10, UQCR11, UQCRB, UQCRC1, UQCRC2, UQCRFS1, UQCRH, UQCRQ, VDAC1, VDAC2, VDAC3, WNT3, XBP1

Column: media-7.xlsx-TMAO-ensembl_gene_id
Genes (107): ADAM10, ADAM17, AKT1, APBB1, APC, APC2, APP, ATG101, ATG14, ATG2A, ATP2A2, ATP5F1C, ATP5F1E, ATP5MC3, ATP5PD, ATP5PF, ATP5PO, AXIN1, BACE1, CALM2, CAPN1, CASP3, COX5B, COX6C, COX7A2, COX7A2L, COX7C, COXFA4, CSNK2B, CYC1, CYCS, DUSP1, DVL2, DVL3, EIF2AK2, EIF2S1, FRAT2, FZD2, FZD5, GNAI3, GNAS, GSK3B, ITPR3, KIF5B, KRAS, LRP1, LRP5, MAP2K2, MAPK3, MME, NAE1, NDUFA1, NDUFA12, NDUFA5, NDUFB1, NDUFB3, NDUFB4, NDUFB5, NDUFB9, NDUFC1, NDUFC2, NDUFS4, NDUFS5, NDUFS6, NDUFS7, NFE2L2, PIK3R1, PIK3R2, PINK1, PPID, PRKACB, PSMA4, PSMA6, PSMB1, PSMC1, PSMC2, PSMC6, PSMD1, PSMD12, PSMD3, PSMD6, PSMD7, RB1CC1, RELA, RPS27A, SEM1, SEPTIN5, SLC25A6, SLC39A10, SLC39A3, SOD1, TNFRSF1A, TP53, TUBA1B, TUBB2A, TUBB3, TUBB4B, TXN, UBA1, UBE2J1, UBE2J2, UQCR10, UQCRB, UQCRFS1, UQCRH, UQCRQ, WNT5B

Column: media-7.xlsx-TMAO-external_gene_name
Genes (113): ADAM10, ADAM17, AKT1, APBB1, APC, APC2, APP, ATG101, ATG14, ATG2A, ATP2A2, ATP5F1C, ATP5F1E, ATP5MC3, ATP5PD, ATP5PF, ATP5PO, AXIN1, BACE1, CALM2, CAPN1, CASP3, COX5B, COX6C, COX7A2, COX7A2L, COX7C, COXFA4, CSNK2B, CYC1, CYCS, DUSP1, DVL2, DVL3, EIF2AK2, EIF2S1, FRAT2, FZD2, FZD5, GNAI3, GNAS, GSK3B, ITPR3, KIF5B, KRAS, LRP1, LRP5, MAP2K2, MAPK3, MME, MT-CO1, MT-CO3, MT-ND1, MT-ND3, MT-ND4L, NAE1, NDUFA1, NDUFA12, NDUFA5, NDUFB1, NDUFB3, NDUFB4, NDUFB5, NDUFB9, NDUFC1, NDUFC2, NDUFS4, NDUFS5, NDUFS6, NDUFS7, NFE2L2, PIK3R1, PIK3R2, PINK1, PPID, PRKACA, PRKACB, PSMA4, PSMA6, PSMB1, PSMC1, PSMC2, PSMC6, PSMD1, PSMD12, PSMD3, PSMD6, PSMD7, RB1CC1, RELA, RPS27A, SEM1, SEPTIN5, SLC25A6, SLC39A10, SLC39A3, SOD1, TNFRSF1A, TP53, TUBA1B, TUBB2A, TUBB3, TUBB4B, TXN, UBA1, UBE2J1, UBE2J2, UQCR10, UQCRB, UQCRFS1, UQCRH, UQCRQ, WNT5B

Column: media-7.xlsx-p-Cresol_sulfate-ensembl_gene_id
Genes (73): AKT3, APH1A, APOE, ATF6, ATG101, ATP2A1, ATP5F1D, ATP5MC1, ATP5MC3, BACE1, BAD, BAX, CALM3, COX4I1, COX5B, COX8A, CSNK2A2, CYC1, CYCS, EIF2AK3, EIF2S1, HRAS, HSD17B10, ITPR1, KRAS, MAP2K7, MFN1, MME, NDUFA1, NDUFA12, NDUFA13, NDUFA2, NDUFA8, NDUFA9, NDUFB1, NDUFB10, NDUFB2, NDUFB7, NDUFB8, NDUFB9, NDUFC1, NDUFC2, NDUFS3, NDUFS6, NDUFV1, NRAS, NRBF2, PIK3C3, PIK3CA, PPID, PPP3R1, PSEN1, PSENEN, PSMA2, PSMA7, PSMB5, PSMB6, PSMC5, PSMD4, PSMD9, RPS27A, SEM1, SLC25A6, SLC39A10, SLC39A13, SLC39A7, TUBB6, UBC, UQCR10, UQCR11, UQCRH, UQCRQ, WNT5B

Column: media-7.xlsx-p-Cresol_sulfate-external_gene_name
Genes (78): AKT3, APH1A, APOE, ATF6, ATG101, ATP2A1, ATP5F1D, ATP5MC1, ATP5MC3, BACE1, BAD, BAX, CALM3, COX4I1, COX5B, COX8A, CSNK2A2, CSNK2B, CYC1, CYCS, EIF2AK3, EIF2S1, HRAS, HSD17B10, ITPR1, KRAS, MAP2K7, MFN1, MME, MT-ND3, MT-ND4L, MT-ND5, NDUFA1, NDUFA12, NDUFA13, NDUFA2, NDUFA6, NDUFA8, NDUFA9, NDUFB1, NDUFB10, NDUFB2, NDUFB7, NDUFB8, NDUFB9, NDUFC1, NDUFC2, NDUFS3, NDUFS6, NDUFV1, NRAS, NRBF2, PIK3C3, PIK3CA, PPID, PPP3R1, PSEN1, PSENEN, PSMA2, PSMA7, PSMB5, PSMB6, PSMC5, PSMD4, PSMD9, RPS27A, SEM1, SLC25A6, SLC39A10, SLC39A13, SLC39A7, TUBB6, UBC, UQCR10, UQCR11, UQCRH, UQCRQ, WNT5B

Column: media-7.xlsx-Malate-ensembl_gene_id
Genes (69): ADAM10, AKT1, APBB1, APC, APC2, APH1A, ATP2A2, ATP5F1E, ATP5PF, BID, CAPN1, CASP3, COX6B1, COX6C, COX7A2, COX7B, COX7C, COXFA4, CSNK1E, CTNNB1, CYCS, DKK1, DUSP1, DVL3, EIF2S1, FZD2, GNAS, KIF5B, LRP5, MAP2K2, MME, NDUFA1, NDUFA12, NDUFB1, NDUFB11, NDUFB3, NDUFB4, NDUFC1, NDUFS4, NDUFS6, NDUFS7, NDUFS8, PLCB3, PPID, PRKACB, PSMA4, PSMA5, PSMC1, PSMC2, PSMC6, PSMD1, PSMD7, RB1CC1, RPS27A, SEM1, SLC39A10, SLC39A3, SOD1, TP53, TUBA1B, TXN, UBC, UBE2J2, UQCR10, UQCR11, UQCRB, UQCRH, UQCRQ, WNT5B

Column: media-7.xlsx-Malate-external_gene_name
Genes (72): ADAM10, AKT1, APBB1, APC, APC2, APH1A, ATP2A2, ATP5F1E, ATP5PF, BID, CAPN1, CASP3, COX6B1, COX6C, COX7A2, COX7B, COX7C, COXFA4, CSNK1E, CTNNB1, CYCS, DKK1, DUSP1, DVL3, EIF2S1, FZD2, GNAS, KIF5B, LRP5, MAP2K2, MME, MT-CO3, MT-ND3, MT-ND4L, NDUFA1, NDUFA12, NDUFB1, NDUFB11, NDUFB3, NDUFB4, NDUFC1, NDUFS4, NDUFS6, NDUFS7, NDUFS8, PLCB3, PPID, PRKACB, PSMA4, PSMA5, PSMC1, PSMC2, PSMC6, PSMD1, PSMD7, RB1CC1, RPS27A, SEM1, SLC39A10, SLC39A3, SOD1, TP53, TUBA1B, TXN, UBC, UBE2J2, UQCR10, UQCR11, UQCRB, UQCRH, UQCRQ, WNT5B

Column: media-7.xlsx-Glycodeoxycholate-ensembl_gene_id
Genes (38): ATP5F1E, ATP5MC3, ATP5PF, CAPN2, COX5B, COX7C, CSNK1A1, CTNNB1, CYCS, DUSP1, EIF2S1, HSD17B10, MAP2K1, NDUFA1, NDUFA12, NDUFB1, NDUFB3, NDUFB9, NDUFC1, NDUFS6, PIK3R3, PLCB2, PPID, PSMA5, PSMB2, PSMC1, PSMC2, PSMC5, PSMD1, PSMD9, RPS27A, SEM1, SLC25A5, SOD1, TXN, UQCR10, UQCRH, UQCRQ

Column: media-7.xlsx-Glycodeoxycholate-external_gene_name
Genes (42): ATP5F1E, ATP5MC3, ATP5PF, CAPN2, COX5B, COX7C, CSNK1A1, CTNNB1, CYCS, DUSP1, EIF2S1, HSD17B10, MAP2K1, MT-ND3, MT-ND4L, MT-ND6, NDUFA1, NDUFA12, NDUFA6, NDUFB1, NDUFB3, NDUFB9, NDUFC1, NDUFS6, PIK3R3, PLCB2, PPID, PSMA5, PSMB2, PSMC1, PSMC2, PSMC5, PSMD1, PSMD9, RPS27A, SEM1, SLC25A5, SOD1, TXN, UQCR10, UQCRH, UQCRQ

Column: media-7.xlsx-Choline-ensembl_gene_id
Genes (33): ATP5F1C, ATP5MC2, ATP5PD, ATP5PF, ATP5PO, COX6A1, COX6B1, COX6C, COX7A2, COX7C, COX8A, DUSP1, LRP1, NDUFA1, NDUFA12, NDUFA13, NDUFB3, NDUFB4, NDUFC1, NDUFS5, PSMA4, PSMA6, PSMB1, PSMD7, RPS27A, SEM1, SLC39A10, SOD1, TXN, UBA52, UQCRH, UQCRQ, VDAC2

Column: media-7.xlsx-Choline-external_gene_name
Genes (37): ATP5F1C, ATP5MC2, ATP5PD, ATP5PF, ATP5PO, COX6A1, COX6B1, COX6C, COX7A2, COX7C, COX8A, DUSP1, LRP1, MT-CO2, MT-CO3, MT-ND3, MT-ND4L, NDUFA1, NDUFA12, NDUFA13, NDUFB3, NDUFB4, NDUFC1, NDUFS5, PSMA4, PSMA6, PSMB1, PSMD7, RPS27A, SEM1, SLC39A10, SOD1, TXN, UBA52, UQCRH, UQCRQ, VDAC2

Column: media-7.xlsx-Citrulline-ensembl_gene_id
Genes (29): ATP2A2, ATP5PD, COX6B1, COX6C, COX7A2, COX7C, COX8A, COXFA4, DUSP1, FRAT2, HSPA5, MAP2K2, MME, NDUFA1, NDUFB3, NDUFB4, NDUFB5, NDUFC1, PSMA4, PSMD7, RPS27A, SEM1, SLC39A10, TXN, UBE2G1, UBE2G2, UQCRFS1, UQCRH, UQCRQ

Column: media-7.xlsx-Citrulline-external_gene_name
Genes (32): ATP2A2, ATP5PD, COX6B1, COX6C, COX7A2, COX7C, COX8A, COXFA4, DUSP1, FRAT2, HSPA5, MAP2K2, MME, MT-CO3, MT-ND3, NDUFA1, NDUFB3, NDUFB4, NDUFB5, NDUFC1, PRKACA, PSMA4, PSMD7, RPS27A, SEM1, SLC39A10, TXN, UBE2G1, UBE2G2, UQCRFS1, UQCRH, UQCRQ

Column: media-7.xlsx-Pantothenate-ensembl_gene_id
Genes (28): AKT3, APBB1, ATP5PO, BID, COX5B, COX6B1, COX6C, COX7A2, COX7C, CSNK1A1, CYCS, DUSP1, LRP5, MAP2K1, NDUFA1, NDUFA12, NDUFA13, NDUFB3, NDUFB4, NDUFS4, NDUFS5, PSMA4, PSMC2, RPS27A, SEM1, SLC39A10, TXN, UQCRQ

Column: media-7.xlsx-Pantothenate-external_gene_name
Genes (30): AKT3, APBB1, ATP5PO, BID, COX5B, COX6B1, COX6C, COX7A2, COX7C, CSNK1A1, CYCS, DUSP1, LRP5, MAP2K1, MT-CO3, MT-ND3, NDUFA1, NDUFA12, NDUFA13, NDUFB3, NDUFB4, NDUFS4, NDUFS5, PSMA4, PSMC2, RPS27A, SEM1, SLC39A10, TXN, UQCRQ

Column: media-7.xlsx-Nicotinamide-ensembl_gene_id
Genes (23): ATP5F1E, ATP5PF, COX6C, COX7A2, COX7C, CYCS, DUSP1, EIF2S1, LRP5, MAP2K1, NDUFA1, NDUFA12, NDUFB1, NDUFB11, NDUFB3, NDUFB4, PSMA4, PSMC2, RPS27A, SEM1, SLC39A10, UQCRH, UQCRQ

Column: media-7.xlsx-Nicotinamide-external_gene_name
Genes (25): ATP5F1E, ATP5PF, COX6C, COX7A2, COX7C, CYCS, DUSP1, EIF2S1, LRP5, MAP2K1, MT-ND3, MT-ND4L, NDUFA1, NDUFA12, NDUFB1, NDUFB11, NDUFB3, NDUFB4, PSMA4, PSMC2, RPS27A, SEM1, SLC39A10, UQCRH, UQCRQ

Column: media-7.xlsx-Quinolinate-ensembl_gene_id
Genes (13): APBB1, COX7C, CYC1, DUSP1, FZD2, GNAS, MAP2K2, NDUFA1, PSMB4, SLC39A10, SLC39A3, TUBA1B, UBE2J2

Column: media-7.xlsx-Quinolinate-external_gene_name
Genes (15): APBB1, COX7C, CYC1, DUSP1, FZD2, GNAS, MAP2K2, MT-ND3, MT-ND4L, NDUFA1, PSMB4, SLC39A10, SLC39A3, TUBA1B, UBE2J2

Column: media-7.xlsx-Hippurate-ensembl_gene_id
Genes (5): NDUFA1, NDUFC2, NDUFS6, SEM1, UQCRQ

Column: media-7.xlsx-Hippurate-external_gene_name
Genes (6): MT-ND3, NDUFA1, NDUFC2, NDUFS6, SEM1, UQCRQ

Column: media-7.xlsx-Indoleacetate-external_gene_name
Genes (5): DUSP1, MT-CO1, MT-ND4L, TUBA1C, UQCRB
